Paper: PMC7246327
Gene lists read by software from the paper's tables and supplementary files (Rummagene). Names were converted to human gene symbols, whatever the organism studied; row order is not kept.

Column: dddt-14-1943.nxml--Target_Gene
Caption: expressed as the fold induction. Primer sequences used for real-time PCR are shown in **Table 1**  The Primers SequencesNK-1RNOX-4NOX-2COX-2iNOSTNF-αMCP-1MMP-2MMP-9GAPDH
Genes (6): CCL2, GAPDH, MMP2, MMP9, PTGS2, TACR1
